Paper: PMC12367903
Source: Rummagene, which extracts columns of genes from supplementary tables. Genes are given as human symbols even where the study used another organism, and not in the table's order.

Column: 13353_2025_941_MOESM2_ESM.xlsx-BR_IHS-gene_name
Genes (45): CNOT2, ARID5B, UGGT1, NFE2, CCDC141, AP3B1, ARRDC3, KCNMB4, MYO7B, ADAM32, RNF150, ECPAS, ADAMTS19, SMUG1, CALCR, CEP350, GAD1, KLF12, CCDC30, SPIDR, CIRBP, SOCS5, PTPN12, DEF6, MBNL1, CBX5, GLIS3, PWWP3A, SLC38A4, PKHD1L1, TSPEAR, BBS9, HNRNPA1, PPARGC1A, RBM45, RAPGEF4, IWS1, BRWD1, ARHGAP10, HECTD2, TRPM2, LRRC3, NAALADL2, EBF1, PPARD

Column: 13353_2025_941_MOESM2_ESM.xlsx-BR_Taj-gene_name
Genes (99): SCMH1, EIF3H, KCNQ2, SYT14, CHRNA4, CACNA2D3, AMBP, TTC9B, SLC25A35, GABRA5, POP1, ARHGEF15, TRIM17, WDR33, POLR2D, ADRB2, RDH11, SOCS5, KCNMB1, TRHDE, PHF2, FAM120A, AURKB, NFRKB, ELAVL3, GMNC, ALKBH3, ADK, RARB, SPINK5, ACP5, SEMA5A, DUSP29, CTC1, DACH1, KIF12, LZIC, CCNP, CLSTN1, ECSIT, MYCBP2, PDE11A, AMMECR1L, SLC44A3, MXI1, IWS1, GJC2, CRIM1, ANXA3, AGPS, ZNF385B, CACNA1D, KAT6B, MOV10, MRPL55, ETV1, ZNF512, TMTC3, COL27A1, AKT2, SF3B5, TMEM45B, OBSCN, UTP23, PDCD6IP, NIPAL2, DNAJC10, PARD3B, MFSD6, MEGF11, GEN1, SMC6, NEMP2, UTRN, CTPS1, TOP2B, CNKSR3, GLRX, FRAS1, SFT2D3, RHOC, PFAS, FSIP2, SELE, RDH12, NMNAT1, RANGRF, IL17F, CFAP44, SELL, ELAVL2, ELOF1, SLC15A5, ARG2, MIPOL1, WDR70, CNN1, CPEB3, VTI1B

Column: 13353_2025_941_MOESM2_ESM.xlsx-CL_IHS-gene_name
Genes (50): TMEM232, EIF3J, SIK1, TSC22D2, TMPRSS15, PRR9, NCKAP1, SLC36A2, CRYAA, SLC36A3, DYNC1I2, GM2A, EIF2A, FAM3C, THSD7B, GSTK1, KCNN3, SEPTIN11, ANO4, ASTL, NTNG1, CIAO1, TAS2R40, ST8SIA6, PPARA, CTDSPL2, CDPF1, DCP1B, ID3, BRWD1, FNDC3B, NCMAP, DYTN, SNRNP200, STARD7, PUM1, CCDC190, CBS, ADAR, RCAN3, ADAM23, TAS2R39, MARCHF4, SLC25A12, PIP5K1B, SPG11, WNT16, NIPAL3, CPED1, SLC22A3

Column: 13353_2025_941_MOESM2_ESM.xlsx-CL_Taj-gene_name
Genes (73): HSD17B3, RRP8, ERC2, ARMC2, ILK, MAP3K12, SNX13, TMEM252, DNAH3, NDUFV3, BACE2, CRYAA, ANKRD60, TARBP2, PLEKHA5, TAF10, HMGXB4, NPFF, FOXJ2, DNHD1, SLC35D2, CNTN1, PCDH15, EHBP1, AIRE, LGR5, NAMPT, GLDN, WDR70, NOL10, ATP6V1C2, PCBP2, RNF145, CHN1, TPP1, C3AR1, ICOSLG, NECAP1, ASXL3, GMNC, WDR4, TOM1, CBS, CCDC149, RESP18, PDIA6, CLEC4A, CPQ, BICC1, RRM1, MCM5, PDE9A, SLC38A6, ATF7, ZFC3H1, ADGRB3, TMTC2, PSME4, TTC28, PTPRN, WASF2, ADPRM, TCAF1, SLC49A4, PGM5, CAVIN2, TRMT5, TCAF2, RBM33, DNMT3L, OTX1, CPNE4, MNAT1

Column: 13353_2025_941_MOESM2_ESM.xlsx-SU_IHS-gene_name
Genes (46): DNAAF9, TFDP2, RIMKLB, PDIA3, NCAM2, AICDA, UTP20, CRADD, WDR76, GK5, IDE, SCD5, STAT1, PPFIBP1, CATSPER2, VWA8, ATP2B1, SPIC, MTMR7, LSAMP, RAB3GAP1, FGF12, THSD7B, SERINC4, SERF2, CCDC14, ARL1, CPNE4, CACNG2, IFT27, MFAP5, SLC4A11, KCNQ2, CIP2A, MYH15, PDPN, VPS37A, NBAS, DZIP3, MFAP1, ELL3, STRC, EYA3, UNC80, CHRNA4, PLXNA4

Column: 13353_2025_941_MOESM2_ESM.xlsx-SU_Taj-gene_name
Genes (135): PRRG4, GPSM2, FLCN, VPS13B, WDR47, ITGB8, NCAPG, RASSF3, GABRG1, POLR3B, PLXNA4, CRY1, NCAM2, FMN1, GJD4, WASF2, TMTC2, TESK1, PMVK, MYO10, HSD17B12, BLTP1, TTLL4, HJURP, DIAPH3, MET, ADAMTS3, TPM1, NINJ1, MAP3K6, PCLO, RAB29, LPGAT1, IL17F, ESR1, GNS, CADM2, MSI2, MPRIP, EIF2AK4, COPS3, ANKRD60, PBXIP1, EXOC5, RYR2, OAT, SBF2, LCORL, TBC1D30, SCMH1, MCM3, ADK, UTRN, WWTR1, SHC1, P2RX3, POLQ, TRPC3, FAM171B, FAM149A, CCDC91, PLCL1, MLLT10, CCDC69, CSRP3, PPP2R2A, HSD17B3, VTA1, FAM168B, FNIP2, CNNM2, SMCHD1, PACC1, PPARD, KLKB1, SNAI2, STXBP5L, CACNB2, NBAS, POU6F1, PAM, ANK2, ELP4, GRM1, DICER1, JAKMIP2, TRAF3, DHX35, PPP2R5A, MAB21L3, STK36, NT5M, TLR3, CD164L2, RGS8, NT5C2, DEF6, HECTD2, RNGTT, TTC21B, DAZAP2, ROBO2, IL21, CIMIP2B, CD72, SPATA16, FLAD1, KIF13A, TP63, WFDC3, BCAT1, MYO3A, CTPS1, CDH12, RUSC2, IMPG2, KDM7A, AP5M1, METTL22, STX18, SLC35D2, ZBTB7B, ITGAV, RNF25, QSER1, ANXA6, OVCH2, PM20D1, DLG1, PRKD1, COL4A2, PIP4K2A, CKS1B, ZNF142, SLC41A1

Column: 13353_2025_941_MOESM2_ESM.xlsx-TX_IHS-gene_name
Genes (62): FMNL2, NCAPD2, ATF4, PARD3B, NOL12, IFFO1, NFE2, SUSD6, TAS2R4, TNIK, ENTHD1, PRSS37, MYNN, TRAK2, DNAJC10, NOP2, TMCC3, KRT5, SLC2A9, TRA2B, LRRC34, CBX5, HNRNPA1, NIF3L1, ICOS, STAT1, ARL6IP6, PLD1, ORC2, KRT6A, PDGFB, PLEKHG6, VAMP1, GRAP2, GHSR, FNDC3B, TMEFF2, SMUG1, CD27, CFLAR, GAPDH, TAPBPL, EXTL3, CEP83, MRPL51, SLC7A14, NDUFB3, HYCC2, CD9, PLCL1, HOXC13, PGAP1, ARHGAP31, ANKRD44, PRPF40A, ATP6V1E1, HOXC12, ACTRT3, KRT82, RPS19BP1, TRIOBP, STRADB

Column: 13353_2025_941_MOESM2_ESM.xlsx-TX_Taj-gene_name
Genes (85): RNF20, SELENOV, EIF4A2, LTBP1, ALDOB, KANK1, ABCB5, ZNF644, TPCN1, TMEM68, DAZAP2, ITGA7, FAM76B, AGPS, NFKB1, SELE, SIX6, GRIN3A, IWS1, SOCS5, ADIPOR1, AKAP13, TIMM50, ESD, POU6F1, TRAM2, CEP57, TP63, EML4, DNAH3, UBE2E3, STAG1, DECR1, ITGA4, HFM1, SELL, DLL3, TRIML1, MXI1, MFSD6, PDE1A, KLHL25, CACNA2D3, MCTP2, SUGCT, PLXNA4, MAP3K5, GMNC, MTMR2, EFHC1, SUPT5H, SEMA5A, NECAP2, KLHL12, OPCML, LRCH1, GATA4, WDR70, BLOC1S1, ADIPOQ, NEIL2, NBN, LEPR, AIG1, ATP6V1E1, TMT1B, RDH5, NEMP2, EYA1, RFC4, PPP1R1C, PPP3R2, AKAP6, ST3GAL1, PAQR8, TTN, GABRG1, MTFR1, ZNF385B, PCCB, PDE7A, CCDC77, SLC22A3, CCDC141, MEGF11

Column: 13353_2025_941_MOESM2_ESM.xlsx-VN_IHS-gene_name
Genes (59): ADAR, ANKZF1, TUSC3, DPP8, TMPRSS7, TEAD1, RPGRIP1L, TUBA4A, HPDL, MGAT4D, ELMOD2, TBC1D9, SLC49A4, MUTYH, STK16, KCNN3, CELF2, UCP1, RAB3GAP1, SLCO5A1, ANKRD10, PYGL, SPATA17, RETREG2, UTP20, TESK2, PHLDB2, SKIDA1, MRPL50, PRKG2, SLC4A4, CWC27, KHDRBS3, HEXA, IGDCC4, ABHD12B, VTA1, KCNK5, TMEM202, ZNF189, TAGLN3, SPATA16, KYNU, ADAMTS3, ELF1, SREK1IP1, DNAJC1, FTO, FAF1, DAAM2, CPEB3, RAB3C, GAS2, OTOGL, RRP15, ALDOB, ZFAND2B, TOE1, MOCS1

Column: 13353_2025_941_MOESM2_ESM.xlsx-VN_Taj-gene_name
Genes (124): PDZK1IP1, ELOVL5, PRRG4, ACSS3, SLC49A4, SF3B5, SELENON, GLDN, TNFAIP6, NCK1, AUNIP, FHL2, CEP350, CRADD, HPGD, GRIK2, KATNAL1, IRS1, ARID1A, SMAP1, GLCCI1, GALNT13, MFSD6, RNF2, PKHD1L1, PDE8A, NAMPT, KYNU, KAT6B, SPSB4, PABPC4, MAP3K20, CCT8L2, NOTCH2, POP1, NHSL1, DNAJC1, CDH23, RBKS, HSD17B3, FGGY, CWC22, ARMC2, MAN1C1, PDIA6, SFN, UGGT2, PCTP, QSER1, PTPDC1, WNT1, TRMT1L, TFDP1, AKAP6, CYFIP2, KMT2D, ZNF512, SPATA16, NIPAL2, MYZAP, LIN7A, MIPOL1, EMCN, RPS17, RRM1, ARAP2, KDR, TCF7L2, SWT1, WDR70, CDHR1, EEF1A1, SLC35D2, RNF8, RIF1, RRAGA, CWC27, BABAM2, UTRN, BTG1, DUSP29, HMG20A, CDK5RAP2, MIA3, GHITM, SLC9D1, OSBPL6, PHIP, RNGTT, TMEM131, SLC9B2, ROBO2, TMPRSS12, INPP5F, TRIML2, GEN1, BRINP3, GRIA4, ZDHHC18, SMC6, SCN3A, DMXL2, FNDC4, ALKBH3, AUH, TGFBR3, COLEC12, ICA1, PPFIA2, PPP2R2A, CSF1, SREK1IP1, MTFR1L, CPEB1, ABI3BP, NEMP2, SBF2, TRIML1, HAUS6, SCMH1, AK4, B3GAT2, CACNA2D1, NTS
